Paper: PMC12739762
Source: Rummagene, which extracts columns of genes from supplementary tables. Genes are given as human symbols even where the study used another organism, and not in the table's order.

Column: NIHMS2122980-supplement-Supplementary_Materials.pdf-0-target_id
Genes (31): AHNAK2, ANO1, L1CAM, GADD45A, UGDH, EXT1, STC2, NEXN, VLDLR, AKR1B10, HMGA2, CDCA7L, OLR1, ALPP, PCSK9, KRT17, PHACTR2, LOXL2, TCIM, KCNK15, IL32, ABCC2, CHAC1, PRR15, PAMR1, TMPRSS2, TRAF1, SCD, DYSF, FADS2, MMP24
